Paper: PMC3594408
Gene lists read by software from the paper's tables and supplementary files (Rummagene). Names were converted to human gene symbols, whatever the organism studied; row order is not kept.

Column: v1.xml-Table_3-Genes
Genes (12): DUSP4 PPARG CYP1A1 PDK4 CDC25A PPARA FEN1 HDAC4 CCNB1 CCNA2 PIK3R1 CCN2
